Source: Rummagene, which extracts columns of genes from supplementary tables. Genes are given as human symbols even where the study used another organism, and not in the table's order.

Genes (1816): LDHB, ACSL6, ABCA1, USP54, PYGM, FADS2, PACRG, RNF149, LRRC8A, ALG3, HSPB6, MCCC2, GPR137B, S1PR1, POU2F1, MAT2A, POU3F3, DRP2, ELMO2, PGM3, FCGRT, NFE2L2, PCCB, CMTM3, ZBTB20, ACADVL, SPIRE1, RGS7, TGFB2, CTDNEP1, CPT1A, EPHX2, KLF4, CNN3, PDK2, RGS12, TICAM1, IQGAP1, SGO2, NUPR1, RAPGEF3, PANK1, AMMECR1L, NBN, MAPKAP1, COG2, RAMP1, LRTM2, USP2, METRNL, FGFBP3, CYBRD1, NEDD9, PRDX6, CHCHD3, HPS1, BACE1, AGPAT5, WWC1, SRC, SIL1, OAT, PIGS, HIBADH, DHRS4, SYNPO2, NUDT6, FOLH1, ZDHHC18, SLC2A10, ISCU, GLB1L, NMI, BPHL, CAPN3, CELF2, SPEG, RIC3, SON, CUEDC1, EIF5, CDC50A, TXNDC9, SLC35B4, TTC14, ANGPTL4, PCDH10, YES1, ZHX3, NCOA1, SPARC, LONRF3, GJB2, ZFYVE21, NUDT3, ITPRID2, TOR1AIP1, NQO1, TMEM168, CTNS, NUSAP1, RLBP1, NT5C2, MIB1, CRTC3, PAQR4, ADGRG1, PTX3, CTDSP2, FARP1, NFIC, CTTN, PINK1, GPR146, NR1D2, MID1, XPOT, TBC1D12, S1PR3, PRNP, ADCYAP1R1, TOR2A, CPXM1, ASPM, CTH, ANXA2, HSPA2, DPP7, KCNJ10, NAGA, OCRL, KLF2, TXNDC5, STAG1, FSTL1, SUCLG1, SMPD2, EYA1, DHRS7, STARD5, IFNGR1, SUPV3L1, NR1D1, FARS2, SDC4, RNASET2, MRPL28, FIP1L1, LMCD1, RNH1, BLVRB, PGAM5, COQ9, P4HA2, CD44, HADHB, HUS1, ART3, POFUT2, GRN, SUMF2, RDH14, RSPO1, RRAGD, FZD2, RAB21, GPM6A, OPCML, PSD2, COQ10B, IPO8, MAFF, NPEPPS, ACSBG1, SOX21, ABCB9, MYO6, CXCL14, RCN2, KBTBD11, SERPINB9, SP5, ADAMTS5, STOM, PROS1, GEMIN8, GPR37L1, FUT9, FZD9, CKAP4, FOXO1, METTL9, DHRS3, ITGB5, ISCA2, LMBRD1, MFGE8, GHDC, LTBP1, NHERF1, TNIK, MAGI1, SCRN2, CDC45, CHD9, ECHDC1, LYPD6, COX11, TSPO, SSR1, ADD3, GRINA, SIRT3, COPZ2, GABRA4, IL17RD, HS2ST1, DDT, CNTNAP2, DRC8, RIMS4, ITGA6, FNDC4, PFKM, ADORA2B, TMCC1, UBIAD1, GBP2, RNF180, ING3, FGD4, TJP1, HACD3, ZNRF3, ST3GAL4, MYL9, ADCY2, METTL5, NGEF, HMGCS2, KCTD15, AMPD2, GLI2, LAP3, THBS4, MCC, TEAD2, GFAP, CHI3L1, TSC22D4, AS3MT, TCN2, CBS, SAP30, MRO, NR3C2, SLC44A2, CCNL1, HDDC2, IFITM3, VIT, CNNM3, FHL1, MDK, SORBS1, MLC1, SRSF10, KCNIP3, HEXIM1, INTU, ALDH2, PPP1R3C, CYB5R3, CEBPB, KCTD1, ZHX1, TRA2A, DDHD1, ABCD4, GDF10, SPIN1, SOD2, HIVEP3, SPAG9, SFXN5, NXN, TTC28, HDHD2, BMPR1A, MKLN1, APLNR, RETSAT, MCCC1, KLF12, DECR1, ETFA, SDSL, PON2, DCTD, CIDEB, NLRX1, REPIN1, MSN, LRP10, MTARC2, PTPRG, CTSZ, HMG20B, CEBPD, MKS1, LYRM4, DLGAP1, RFTN2, TRPM3, YAP1, PLPP1, ASB6, TMBIM6, ACSL3, NCAN, HEY1, TPST2, PTPN2, DENND4C, TCF3, CHIC1, NEK1, KCNE5, ATE1, APPL2, SORCS2, TNPO1, TNC, AK3, RFXANK, ZFP36L2, PDCD4, ARRB1, ARMC8, CDH2, DBP, SH3BGRL, DGCR6, LAMB2, DNAJB9, ABR, HDDC3, CHD1, BMAL1, SLC1A2, NUF2, OTUD1, SUFU, FOXRED2, CYBA, HIF3A, GLS, TM9SF1, TOR3A, SEC14L2, SEC63, CD14, PPP1R15B, ATAD3A, TMED10, GCA, PCGF5, AK2, BCKDHB, NUDT9, TMEM129, FNDC5, RABEP1, ITGB8, LPCAT1, MAOB, EFEMP2, MCM3, PTPN21, ETFB, PPM1M, BMPR1B, TRIP6, ECI1, HAPLN3, B4GALT4, JAK1, SLC7A10, CBX5, HSPB8, CTNND2, AMIGO2, ANKRD16, HSPA13, MAMDC2, TMEM100, KLHL25, AP3S1, PSMF1, PIAS1, SRGAP3, EGLN3, CDKN2C, EGR1, ELAVL1, COL4A5, DOCK1, SQOR, RRBP1, RBPMS2, ABHD4, BMPER, DSN1, CDC73, MSI2, COLGALT2, TNFRSF1A, RDH10, NTRK3, ASB13, RIN2, MRPL22, LIX1L, FZD8, NPAS3, ECI2, ABAT, TST, PTS, ALDH6A1, SULT1A1, KDM3A, CUTC, KYAT1, SUN2, MID1IP1, IARS2, GRM3, FUCA1, EEF2K, ST6GAL1, SYT12, PFAS, SDHC, TSPAN12, EIF4EBP1, WNT7B, FKBP10, LFNG, PHKG1, KCNN2, LGALS3BP, TPP1, GPX7, TMEM41B, UBXN2A, SNTA1, NUMA1, PPIG, PLD2, GJA1, MYH11, HSD11B1, BCAN, CSDC2, SLC39A12, LIMD1, TANK, BTG2, ST6GALNAC4, CHST7, DDAH2, NEBL, TEF, PEX16, EMX2, BAALC, CROT, GPSM2, SFXN1, SYNE1, ADK, IFNAR1, KLHL32, PALLD, SLC25A29, CPT2, ACYP2, LTBR, POLR3H, SASH1, CTNNA1, UGP2, FCHO2, TTYH1, PRKAG1, TMEM176A, SLC13A3, OSGEPL1, ENDOG, TGIF2, FBXL3, PEX7, TOM1, MGST1, ARHGAP11A, SPR, MANEA, ALDH4A1, PRKCD, TSC22D3, TNFAIP2, PTDSS2, NT5DC3, HDAC4, ACTB, TRMT2A, DLD, NOL4, MCEE, PTAR1, ETAA1, HDHD5, TUBB6, TMEM144, SLC25A5, QSER1, SLC12A4, RPA2, SLC13A5, CRY1, GALC, MICALL2, PIAS3, RBBP9, BCL6, LGR4, IGFBP2, SSBP1, CCDC50, NRARP, AIFM3, KIF1B, DNMBP, GLI3, ANTXR1, GALNT1, PPP6R1, HSPA8, THAP12, PPP1R3D, MID2, PHGDH, DMRTA2, MAGI2, APH1A, ANKRD40, MANSC1, ACBD5, CSPP1, TCF25, RXRA, KCNK2, CDC42SE1, EPS8, WRNIP1, PHYHD1, CGRRF1, ACO1, LRP8, RUFY3, DNAJC19, SERPINF1, A2M, LIN52, VAV3, ADHFE1, ABHD11, PIGG, PDE8B, AGA, DENND2A, PEA15, NSUN4, EXTL3, BCR, XPR1, OGT, MSX1, PEX3, ST13, RAB35, CKB, LMAN2, TMEM43, EPAS1, TMEM33, SOD3, BBS2, SUMF1, DGAT1, LRP1, SDF2, CLPB, ARSA, ATF3, PBXIP1, ABI1, HEY2, RGMA, LRIG1, SRSF4, HES1, JAM2, CTDSPL, CDKN1B, SEMA6D, KIF2C, RPP14, NRP2, RAB34, SESN1, ACADSB, GNPDA2, VANGL2, ETNPPL, TEX2, ATP1A2, CLIC1, HIBCH, RHPN1, ACAA2, CLYBL, HSPA5, STAT5B, NNT, SLC27A1, EMID1, GPM6B, FOSB, NR2F1, NFIX, PPM1B, JUNB, PTER, POLE4, PRKRA, LAMA2, ACADM, HTRA1, TTC19, CCDC80, TIPARP, CD63, ALDH5A1, IGSF11, EFEMP1, ITIH5, APLN, GALNT15, EPDR1, NCAPD2, MED25, EPHX1, SLC12A7, NSDHL, FDFT1, RORA, TK1, CEP192, NACC2, MYO10, VGLL4, HSD17B10, ACOT13, PAQR7, MEST, CCND2, SORL1, DHX33, MGLL, NAAA, MEF2D, SNX5, ZIC2, SOCS3, EGFR, POU3F2, RGS1, FABP7, RSBN1, HSD17B11, TJP2, RB1, TNFAIP1, RHOJ, FABP5, HMGB1, FZD1, TOB2, MSRB2, SCRG1, PKD2, ARHGEF4, SLC39A13, DDIT4L, RSAD2, HRH1, UPP1, PTPN12, MPV17, LRRC51, SOD1, MAP2K6, CLDN10, SAT1, POFUT1, EIF4EBP2, FOS, BLOC1S1, TMEM106B, NUP98, POLA1, GEM, HADH, ASF1A, VCL, RDH5, DAB1, DPP8, CARMIL1, TOR1AIP2, CCND3, PBX1, ID4, NEK9, ASRGL1, CHPT1, PPP2R5A, ITM2C, VASN, GLIS2, PXDN, LPIN1, ABHD3, PKD1, LPAR4, TPCN1, SKI, HMGCL, ACOX1, KANK2, SPON1, DYRK1A, GSR, EPHA5, ATG7, ADGRL3, PPIC, PMPCB, PRODH, PURA, CDK5RAP2, MAP3K1, SKIC8, SLC25A42, PRELID3A, TLCD1, CD247, SMO, HMGN1, TMIE, MMP14, BCL2, SPARCL1, ADAMTS1, H2AJ, C1QTNF5, TNFRSF19, HDAC8, ST6GALNAC5, TM9SF2, GSTM1, PPP4R3A, NUP93, DAB2, HBEGF, PTGER4, GTF3C2, PELI2, IFRD1, KCNIP1, ARHGAP21, HIPK1, CWF19L2, TMEM135, PLCE1, RHOBTB2, ESCO1, PLEKHA3, PLEKHO1, GPC4, M6PR, PDE9A, ARHGAP18, DDIT4, TBC1D10A, ISLR, NRXN2, MYH14, AGT, TM7SF2, SSR3, DUSP6, TTC12, DAZAP2, MCM4, DGKB, EMP2, SLC25A23, B2M, APOE, TMOD3, PARP3, PANK2, XRCC5, CDC42BPG, IRF3, STK17B, TMEM109, ELN, TIMP4, CKLF, BRD8, NCAM1, PDHA1, LTBP3, SLC29A2, CST3, TMEM38B, TMC7, SESN3, ITGA7, PHPT1, DUSP1, ITGAV, SLC6A1, CHST10, CIB1, NADK, TEKT4, KCND1, ANP32E, GABPA, SCG3, GPC6, NFIA, ZFP91, FXN, BTBD7, F5, EPHB3, RAB11B, SIAE, ADAM17, CEP350, PTPMT1, ABHD10, TTYH3, WDR26, VTI1A, IFITM2, ARID5A, PPARGC1A, BCL10, DOCK7, PPP2R2B, CAVIN3, TXNIP, ACTA2, NTSR2, NUMB, S100A4, HSDL2, PLXNB2, GLUD1, TRAF3, MAN2A2, TMT1A, PGM2, CLMN, CTSD, SMPD4, SERPINE2, GADD45G, S100A16, VPS13D, PARVA, CLU, CAPN2, AXIN2, FUNDC2, ATP1B2, TNFAIP8, MAOA, EIF1AY, HEPH, FGFR3, PIGV, PLIN2, TTLL11, ARHGAP5, GABRA2, NIPA2, NEO1, MTHFD1, GRIN3A, TIMP3, ASTN1, FGFR1, PEX13, DOCK11, LRPAP1, LMAN1, MTREX, QPCTL, CAV2, KCMF1, TXN2, TBL1X, SREBF2, ANO6, MT3, NMB, P4HA1, NXT2, RILP, PGM1, PPOX, EML3, PPP4R3B, GSTM5, ID2, OSBPL9, CTNND1, LYPLA1, MGAT5, GABRB1, RAB30, CPNE3, TPX2, TDRD3, CCPG1, PKN2, POLG, P3H3, LSM6, EIF4G3, SLC49A4, C1QTNF6, KLHL24, MTFR1, GABRG1, DHCR7, GLO1, BTBD1, CFLAR, GGH, CABLES1, FRMPD1, NEK6, RSPO3, NPC1, INHBB, DISP3, PTGFRN, NDRG2, USP19, LRRC23, ARRDC3, NT5DC2, ZFP28, ENAH, RBL2, MFN1, SGCB, CBR4, TMEM115, GM2A, SLC14A1, RBL1, PER3, PYGB, SKAP2, LNPEP, ETFDH, LHX2, CCDC34, BCL2L13, RPA1, IQCE, TRAM1, MTM1, ARL6IP6, PSAT1, RAB29, POU3F4, CRY2, CYP1B1, GDPD2, SLC43A3, GPRC5B, MANBA, ZNF106, FKBP7, PPT1, ABCA5, VAMP4, ABHD8, TACC3, NCOR1, IMPA2, HES5, ALDOC, RFX4, PDE4B, WSB1, STK38, IVD, HACL1, DYNC2LI1, FBLN1, SALL3, RNF6, SLC33A1, AMOTL1, TRIM37, LDLR, HMGCS1, POR, TRPT1, PITPNC1, DTX1, AIFM1, FGFR2, FCSK, CYB561A3, ASB8, TRMT11, MRPL35, TSPAN7, SLC25A20, AP1S2, SKP2, KIF1C, AMFR, SQSTM1, ETV5, SNCAIP, KCTD6, S100A6, RORB, PDGFRB, STAT3, RASL10B, CNIH4, CCDC8, TMEM164, FREM2, PEX11A, PROCR, MAGI3, MFAP3L, ITM2B, NDUFS4, ALDH1A1, FBLN2, PLAGL1, AGFG2, KCNJ16, LCAT, ANKS3, NOTCH1, GNA13, STK38L, SERPINH1, PITRM1, TRIM47, ALDH1L1, S100A1, CCDC85A, LXN, PPFIA1, GNAI2, CCND1, SLCO1C1, ACOT2, PHYHIP, DERL1, IL33, GSTA4, KDM5A, AXL, MRPL13, LRCH3, PRDX1, SPAG5, CCDC102A, NEK7, PIP4P2, IGFBP5, MFAP3, SNPH, LUC7L2, TPRKB, SUCLG2, CRLF3, IDH3B, TMPO, PLPP3, FJX1, NIP7, TNS1, PCDH20, ADGRB2, WNK2, DHRS1, DDO, EPS15, SMAD5, PACSIN3, TMEM106C, PLXNC1, EPC1, CBR3, IMPACT, HEXA, SLC39A11, AGL, OTX1, SLC41A1, NDUFA12, AMIGO1, EMC8, EMP1, VCAM1, TRIM9, GNAO1, IER2, CMTM6, PLN, EVI5, ADGRB1, F3, FMO1, SPRY2, E2F5, DPF3, IDH3G, MFHAS1, PDGFC, SLC39A1, DYNLRB2, BOC, RNF139, ABCD2, SLC19A2, MICAL1, COL16A1, GCAT, CAD, WIPI1, SNED1, PTPRT, PLSCR1, PMP22, CD302, GNG12, GOLPH3, FZD4, SLC25A18, LGI4, LASP1, PIK3CA, ATP2A2, HSD17B4, DNER, PLCB3, RUNDC1, SLC35F5, PDK4, NGLY1, CHST2, SLC2A8, ESRRA, SETD5, AIFM2, SACM1L, ABHD14B, ZFAND3, BHLHE40, SNRK, AGPAT3, BMP7, SEMA4A, COTL1, POGLUT3, ITPKB, FARP2, NT5DC1, TAPBP, D2HGDH, RRM2, EDNRB, CYP7B1, CCDC127, TAGLN3, AKNA, IRF1, FADS1, ADGRB3, SMARCD2, MMUT, SLC2A12, KRCC1, CKAP5, CHIC2, GULP1, EHD2, TLCD5, FBXO3, MYC, TSPAN33, IFT57, OAF, CD151, PCK2, MOB1B, AMOT, ZFP36L1, NR4A1, CD320, BCAR3, DUSP11, CAT, SP1, SAMD14, EEA1, PLXDC2, ZFAND1, CD164, WWC2, TRAF7, DTNA, SLC7A11, PCCA, MIER1, AHCYL1, VEGFB, SLC4A4, PTPRZ1, BAG3, SOWAHC, LAPTM4A, SCP2, GRIN2C, GNS, PER1, CTBP2, RNF121, MAGEH1, PRC1, RBP1, CPNE2, CDH10, PHYH, ID3, MXRA8, LIME1, ADRB1, HEPACAM, CNTFR, PLXNB1, PRPS1, CPEB4, FKBP14, ZBED3, CNNM2, TBCEL, RAB5A, ADGRA3, AJUBA, NUDT19, CCNB1, CIDEA, PGGT1B, MAGED2, PARP9, GAS2L1, LRBA, PSPH, VAMP8, ROM1, NOTCH2, ARAP2, GPD2, IFT27, PIR, TOM1L1, ENTPD1, TMED5, TAGLN, HBP1, MEGF10, CNOT10, TCF4, CREG1, HSD3B7, NIPSNAP2, LAMTOR2, CHRDL1, FBXO30, ADRA1A, CPE, UGDH, GPD1, SMC4, CHD1L, VWA5A, TRIOBP, RIPK1, DPH5, CACHD1, TIPIN, CDH4, NLN, CPNE1, ASAH1, FBXO4, FDX1, KLHL5, PCDHGC3, LGR6, PAX6, SALL2, PTGR2, LACTB, DOLK, ACER3, ST3GAL2, POMT1, MSMO1, AQP11, MAPK12, INTS8, CRAT, DHTKD1, KLF15, IFT54, PWWP3B, NFS1, PTCH1, MASP1, CTNNBIP1, SLC23A2, MFNG, SPRED2, H2BC21, UTP6, FMN2, PAQR8, DCXR, G0S2, PNPLA8, ATF5, TTC8, PDLIM4, FAHD2A, ALAS1, SMC5, RAP2B, CLPX, IGDCC4, GJB6, BFAR, SOCS4, RAB43, PDGFD, ANKRD6, SLC8B1, BTG1, PDPN, CSRNP1, NAPRT, MRPS6, GPT2, SPRED1, SMOX, CTBS, PNPLA2, CELSR1, F2R, ITSN1, ZMPSTE24, SOX9, GRID2, B3GALT1, KCTD5, FBXO44, NFATC1, HHATL, EGFL6, PAQR3, SCARA3, GALM, ARAP1, LACTB2, IRF2BP2, SPSB4, CRYZ, ALDH16A1, AGTRAP, CXCL1, ALKBH7, MAPK4, CPEB3, FGFRL1, SELENBP1, IL6ST, PTPN9, PTN, PLIN3, HIVEP1, SGIP1, ECHS1, DBI, PTTG1IP, ATL2, UBE2L3, SNAPC2, CTSF, SOX2, DAAM2, GUSB, TTC32, HLF, FZD7, DPY19L3, CACNB1, KLF9, KIF11, HEYL, ETFRF1, PDZD11, RASA3, PLCG1, MDFIC, SMPD1, SAP30L, GSTO2, ITPKC, HCFC2, DDAH1, SGPL1, STT3B, MAP3K12, TPMT, NUP37, DDIT3, H2AZ2, GABBR1, PFKFB4, WWTR1, SLC25A33, OSGIN2, LRP4, PXMP4, TMEM47, KRT10, RNF182, BBOX1, MAPKAPK3, FADS6, PER2, OTX2, PRDX4, PFKFB3, PHKB, NRXN1, SEMA4B, GPAM, SLC15A2, LUZP1, ID1, CDC42EP4, SLU7, PIGM, OLFML1, PRELP, NQO2, ZEB2, TLE1, DBX2, USP24, BCAP29, CCDC90B, DERL2, TEX9, ATAD2, DCHS1, FGF1, FDXR, TMEM44, ABHD6, CTSC, PLEKHF2, CS, TVP23B, PTPRA, IDH2, PDLIM5, RGS20, ABCD3, C1S, ELP4, ERBB2, CTSB, PTPN13, NPL, CAMK2D, CAP2, HECTD2, ELOVL2, MRAS, CAPN7, PYGL, KALRN, DENND2B, SLC39A14, TMX3, MPST, SEC14L1, AKT2, LOXL1, TAF13, SYDE1, SIRPA, NPEPL1, ANKRD29, RIDA, PLCD1, IDS, ZBTB41, MERTK, DKK3, SYCP3, FUCA2, SPRY4, ETV4, FERMT2, MACF1, MED12, POMT2, RHOQ, ENO1, EXOSC3, HACD2, GCDH, CASP6, DLG5, MEIS1, MTX3, ECE2, RSU1, CHSY1, KYAT3, SLC30A10, RAB22A, TOX, PLPP4, MYRIP, SH3PXD2B, GBE1, CBFB, LMNA, MCUR1, COMT, DET1, MRS2, B4GALT1, CCDC25, DDB2, IGSF1, SLC20A2, NR3C1, SLC31A1, MXI1, NFKBIA, TGFB3, GSTZ1, DAG1, DHDH, TMCO1, GAS1, PPM1K, CLCC1, CADM1, KREMEN1, CYFIP1, TMTC3, WNT7A, PMM1, CTSO, WEE1, NPR2, TMEM51, RARRES2, AAK1, SALL1, ACSS1, NTRK2, NUDT7, ZSWIM6, ARHGAP12, SDC2, UNC13C, FBXL4, SMPDL3B, HMGN5, PTPRF, RABGEF1, SMAD4, MMD, NR2E1, TULP3, PLOD2, ARHGEF17, EFHD2, TMEM176B, TRPS1, CCDC6, INSR, NMT2, USP1, CHST11, SPECC1, NDE1, PPTC7, ARHGAP27, GHITM, PTEN, SOAT1, APH1B, GLDC, ABHD13, PIPOX, CSRP1, ZFP36, ADCY8, DNAJC3, MMACHC, P2RX7, ALCAM, GPC5, CLTC, VPS26C, ARX, ALDH7A1, ADRA2A, PAICS, AQP4, RNF103, TOP1, SFRP1, SCPEP1, FOXG1, CIT, MXD4, RPF1, LAMP2, PSAP, MBOAT2, PIGY, GNG5, VEGFA, RO60, CDC25B, RHOC, DENND1A, LGALS1, SOX5, PYCR3, MRPS14, ARSK, NHSL1, PPP1R1A, ACAD8, FXYD1, AQR, SLC3A2, FNBP1, SUZ12, GLUL, SLC1A3, CLIP4, ANK2, PAG1, CTDSP1, ANXA6, OSGEP, ZEB1, ATF1, ELOVL5, TM2D3, RYK, TPBG, ANGPT1, SLC6A11, SWAP70, VAMP5, SLC12A9, GPR173, COL5A2, APCDD1, SLC25A16, FBXO2, LZIC, LSAMP, SUOX, PIGH, PIGO, KCNK1, B4GALT7, GRAMD2B, ELMOD3, GSTK1, ENTPD2, PPIL6, MFSD1, CSPG5, LYSMD2, MMD2, TBC1D2B, CRIP2, DBT, NECTIN3, RCBTB2, BCL9L, RRS1, SLC20A1, NOTCH3, HAPLN1, PHLPP1, SLC30A5, ITGB1BP1, TRAK1, AASS, COX10, ANXA5, METRN, KIFC3, ASH1L, HMGB2, JUN, PNKD, VIM, PHF21A, BTD, CCDC51, MFSD11, CACNG8, TATDN3, ECHDC2, ELK3, ARHGAP26, SMPDL3A, NRP1, TAX1BP1, PTGR1, PLEKHG2, CRTAP, TRIM21, SRR, GRK3, AZIN1, TRIB2, EDNRA, CCN1, ARHGEF12, TMEM184C, AMPD3, NFIB, MAPRE2, DNAI4, CLASP2, PURB, ASPH, STK40, KLF3, CRIP1, ZC3H6, GPR19, SLC1A4, LHFPL6, ZBTB7C, HSPA4L, CAMK2G, SDCBP, CEP63, NUDT12, MRPS35, LIX1, COQ8B, CHST1, ACP2, ATP5F1C
Column: 12031_2015_641_MOESM8_ESM.xls-Sheet1-Astrocytes

Genes (1812): PPM1K, ABCD2, NQO1, BCL10, PYGM, HDAC8, HDDC2, SLC2A12, JUN, NFIC, ARID5A, MCM3, SOX21, BFAR, ZC3H6, ALDH5A1, NACC2, FERMT2, SLC25A18, HSPA8, FAHD2A, LPCAT1, ATF3, IFT27, ACOT13, SUPV3L1, SSBP1, PDK4, ABAT, PLD2, ADGRG1, KCNK2, ADAMTS5, PPIL6, POR, SLC33A1, PLN, MGAT5, SETD5, NRP1, HBEGF, FMO1, ENTPD1, GNPDA2, AIFM2, NTM, RNASET2, RHOQ, LHX2, PPP1R15B, JUNB, MDFIC, DPH5, TGIF2, POMT2, SULT1A1, GSTK1, PFKM, SIL1, DDT, ITSN1, DENND2B, SAT1, CTNNA1, WIPI1, ARRDC3, NUP98, DGKB, MANSC1, LFNG, GNA13, FZD2, S100A6, KIF1B, EPHA5, ATL2, ZFAND1, MKLN1, IPO8, TCF4, ELMOD3, TMEM38B, LDHB, LYPD6, CKAP4, LAPTM4A, GJA1, MCEE, EEA1, GLI2, MRPL13, TGFB3, ECHS1, IRF2BP2, NR4A1, CTTN, PMM1, PLCE1, FZD9, DHRS1, B2M, MSN, UPP1, FADS1, SMPD4, SQSTM1, BCKDHB, SSR1, GRID2, WNT7A, RNF121, MEST, KLF9, CPNE2, TRAM1, PHKG1, PHYH, LUC7L2, ACADVL, PTER, MAPKAPK3, GPM6B, ACSBG1, NT5DC3, CRLF3, PTTG1IP, ST3GAL4, CEBPD, KIF1C, ABCD3, PEX7, P4HA2, GPR37L1, TOX, H2AZ2, BBOX1, INHBB, NUP37, TBL1X, NSUN4, PKN2, BMPER, FJX1, CHIC2, CPNE3, KRCC1, CHD9, RBBP9, CEP350, MARCHF2, FGFR1, DDAH2, ARHGEF12, ATAD2, S1PR3, PLIN3, CSRP1, SEPTIN6, NRP2, HDDC3, CAMK2D, DCTD, LZIC, PRDX6, POLE4, SRGAP3, ZFP36L2, METTL9, FOLH1, DCXR, FGFRL1, MGLL, HIVEP3, TMX3, KCTD5, HSPA4L, CUEDC1, NCAN, PFKFB4, S1PR1, CHRDL1, RIDA, PAQR4, RYK, BTG1, KLHL5, PCGF5, PPP1R3D, ARSK, IDH2, WWC2, DLG5, RSBN1, CPT1A, SMO, ALDOC, GSTZ1, ECI2, SPECC1, GALNT15, ATAD3A, BCL6, CD151, TMEM109, FBXO44, ADHFE1, NT5C2, GHITM, CNOT10, CRYZ, CYB561A3, TRAF3, HMGB1, PDCD4, GAS2L1, GADD45G, CYBRD1, TEKT4, PTPRA, RDH5, HACD2, BMP7, PPFIA1, EEF2K, CRIP1, MFAP3, DDIT4L, NEK6, CDC42EP4, SASH1, SERPINF1, GRINA, AMMECR1L, CTNND1, NR1D2, KCTD6, ISLR, SEC14L2, SEMA4A, SLC25A16, EGR1, PTGR2, ARHGAP18, BRD8, GULP1, CLASP2, NADK, NOTCH3, GPT2, RFXANK, FBXL3, GABBR1, DBT, HMGB2, CCDC51, LMAN2, SERPINB9, ABR, PSAP, GLO1, KIFC3, SLC20A1, PDZD11, COQ8B, CDKN2C, NCAM1, CHST10, CNTNAP2, MID1IP1, SKIC8, TMEM51, RGS20, PGM1, LTBR, AJUBA, RIN2, MFN1, BLVRB, CAPN2, ITPRID2, APLNR, TENM3, QPCTL, PPOX, RGMA, CASP6, AHCYL1, SMC4, POFUT1, MAOA, GALNT1, CAD, B4GALT1, ACADSB, ARHGEF17, CTNNBIP1, TMIE, SCG3, FMN2, PCK2, DNAJB9, RORB, NUDT9, ETAA1, KREMEN1, KCNJ10, UGDH, SUMF1, SRSF4, ACSL6, PPM1M, CTBP2, ADGRB3, EYA1, NUPR1, GPR19, TCN2, SP1, GNAI2, IFITM2, NEK7, PIP4P2, EDNRB, CABLES1, IMPACT, PDE9A, SIRPA, MXRA8, PTGER4, ATE1, CPT2, GTF3C2, NDRG2, LTBP3, ALDH1A1, SUFU, YES1, ACSS1, LYRM4, AP3S1, MEGF10, PINK1, TAGLN, RASA3, CKLF, DRP2, DBI, LRBA, PDGFD, KLF12, ETNPPL, GSR, BMPR1A, ISCA2, TOP1, TGFB2, ZMPSTE24, NXN, LPIN1, AGFG2, PTPN12, ID2, KLF3, MXI1, NPR2, CHST1, TMEM176B, ZBTB20, LPAR4, LDLR, SUOX, IGSF11, RGS12, NLRX1, TAF13, PPT1, E2F5, TST, RGS1, LIME1, S100A16, NMT2, MYO6, WSB1, CRAT, SGIP1, NPC1, CBX5, NOTCH1, GCAT, PPP4R3A, SNPH, CDK5RAP2, ELK3, FBXO4, AP1S2, FCGRT, GCA, FBXL4, RCBTB2, GABRB1, PAQR7, MMD2, GCDH, RILP, PTGR1, POLG, HIBCH, CSPG5, ERBB2, HSD11B1, ASPM, ASRGL1, ANP32E, SLC25A42, PTPN2, FGF1, TMPO, COL16A1, SOCS4, PFAS, PLIN2, PPIC, TMEM106C, IDH3G, SAP30L, KCNN2, AIFM3, GEMIN8, NR3C1, ANKS3, STAT5B, PROS1, HSDL2, PARP3, RNF139, TMCC1, DHRS7, CD164, MFAP3L, ABHD4, LRP8, TMEM164, COQ10B, TMT1A, HEXA, PHGDH, PTGFRN, CCDC102A, SOX2, SNED1, IMPA2, EPS15, SNAPC2, DAG1, SUZ12, GPR173, AGT, CARMIL1, PTDSS2, SH3PXD2B, CCNB1, THAP12, GNG5, ACAD8, MID1, VIT, ACO1, PURA, GALC, ESCO1, KLF2, MAP3K1, NCOA1, SLC19A2, OSBPL9, FABP5, DDO, ZEB1, ETFRF1, SRC, ACP2, TSPAN12, COG2, PLAGL1, GSTM1, SLC7A10, SFRP1, MRS2, MOB1B, HTRA1, ATP2A2, TRIM47, PRDX1, BCL2, PPIG, FGD4, CAT, ACAA2, SOX9, ALDH6A1, NRARP, ELOVL5, RLBP1, DRC8, ALDH16A1, RAB21, MAGI2, FUT9, SALL1, TMEM100, KDM5A, PTX3, ZFP36, TMEM41B, MTX3, DAB2, CPE, BLOC1S1, PXMP2, SWAP70, CCNL1, SQOR, IGDCC4, PTPMT1, PROCR, IFT54, GRIN2C, NRXN2, BCAN, FUCA1, NR1D1, NFE2L2, PLPP1, CSPP1, NNT, FABP7, ANKRD16, MPV17, POU2F1, DDIT3, KCND1, EGFL6, PPP2R5A, DUSP6, PLXDC2, KRT10, EPDR1, ARHGAP27, SPARCL1, SLC13A5, CFLAR, TCF25, NIPSNAP2, DSN1, CDH10, KBTBD11, XRCC5, FHL1, SAMD14, SLC1A3, ABCA5, MTARC2, PLXNC1, EMP2, MTM1, ITIH5, FBXO3, CCDC127, RFTN2, DDB2, TLE1, F3, CDH4, TRMT11, ANKRD6, INSR, PLCD1, INTU, MKS1, PLPP4, TM2D3, RPP14, LRPAP1, FKBP7, EPHX1, KLHL25, PLEKHF2, TM7SF2, FDXR, MGST1, RNF6, HSD17B4, ACYP2, NUDT12, LCAT, DBP, AKT2, NLN, VAV3, LAMA2, PMP22, KCNE5, MICAL1, DET1, TRIB2, ST6GAL1, PCDH10, MAGI3, RRBP1, HMGCS2, PTS, TTYH1, TMEM106B, ITGAV, SLC4A4, TNFRSF19, GPD2, CD14, PYURF, LGALS3BP, SACM1L, LIX1, CBR3, PHKB, MYO10, OAT, SEC63, DHRS3, TOR3A, GNAO1, POLA1, C1QTNF6, HCFC2, LSM6, TRAF7, TRAK1, PTPN21, TMEM115, PAG1, VPS13D, DNAJC3, MAPKAP1, IFITM3, PHF21A, TBC1D2B, ALKBH7, CD247, TNC, ATF1, CGRRF1, GNG12, ENTPD2, ARX, CLDN10, DUSP1, FGFR2, KDM3A, TRIM21, DKK3, AXIN2, GABPA, POU3F2, IL6ST, DMRTA2, EIF5, ECHDC2, APPL2, CCND2, GPAM, GSTM5, PNKD, SGO2, TTYH3, CLTC, SPSB4, ART3, RHOBTB2, SLC3A2, SDCBP, CHI3L1, NQO2, ELAVL1, HADHB, IVD, SYT12, DOCK1, AMOTL1, VCL, TJP1, ID1, GRK3, GPR146, EIF4EBP2, CIDEA, GAS1, PIGH, RBPMS2, IL17RD, AGPAT3, JAK1, MEIS1, POFUT2, BCR, PCCA, MFSD1, TEAD2, RAMP1, CCND1, AXL, LGR6, SYCP3, A2M, CEBPB, CADM1, RPA1, MAGEH1, BMPR1B, ZSWIM6, CAP2, HACD3, DLD, PDHA1, EIF1AY, CPEB4, TSPAN7, GJB6, JAM2, CREG1, FGFBP3, CTDSP1, ASAH1, PTEN, RIC3, MRO, STOM, SUCLG1, RAP2B, COTL1, RAB11B, SRR, NFKBIA, RFX4, PGM2, BTG2, SIAE, PER3, D2HGDH, EPC1, CYP7B1, NXT2, CCDC80, SLC25A20, SCPEP1, RHPN1, ELMO2, FOXRED2, CROT, ABHD6, HMGCS1, SPIN1, NSDHL, USP19, CDC45, LRP4, PEX13, TRIM37, CXCL1, RXRA, RDH14, PLEKHO1, DERL1, GSTA4, OTX2, MCCC2, ACTA2, SLC30A5, OLFML1, PBX1, VPS26C, GPRC5B, DLGAP1, AMOT, TMED10, F2R, PRELP, CDC73, SOWAHC, MTFR1, RNF180, NHERF1, CAVIN3, MBOAT2, PAQR8, SLC41A1, EVI5, TANK, SORBS1, SMAD5, TSPO, LAMB2, ZFP36L1, TVP23B, PER2, SLC39A13, IRF1, WNT7B, GRN, OGT, FOXO1, STK38, C1QTNF5, PANK2, SESN3, HSD3B7, STARD5, SLC23A2, TMBIM6, PGGT1B, MYH14, DAAM2, ST6GALNAC4, RUFY3, MAPK4, TTC32, BCAR3, PRKRA, SLC49A4, ECHDC1, PAICS, CLIC1, CLYBL, CCDC25, COX10, CSDC2, PARVA, PIR, C1S, USP1, SPARC, FOSB, ABHD13, CHIC1, CTSZ, TBC1D10A, PWWP3B, ANGPT1, TPX2, KCNIP3, DBX2, GHDC, DAZAP2, ABHD8, ADRB1, SLC39A14, ADCY2, NDUFS4, ABHD10, HSD17B11, AGTRAP, DERL2, BAALC, LXN, MACF1, DNER, NT5DC2, CCDC50, SLC35F5, SLC43A3, SCARA3, PPARGC1A, SDF2, KCMF1, PON2, DHX33, ADAMTS1, RNF149, MEF2D, PYGL, SPIRE1, RETSAT, NBN, NPAS3, SLC12A7, BHLHE40, CTNND2, H2BC21, UGP2, TOR1AIP2, DENND4C, FOS, NAAA, CLPB, ASB8, MRPS6, NMI, USP54, PDE8B, ENO1, IARS2, FREM2, TNFAIP8, EPHX2, CCDC85A, DUSP11, OAF, MAP3K12, SLC30A10, PPP1R1A, PXMP4, NECTIN3, TMEM184C, ADORA2B, DPF3, CNTFR, DYRK1A, LMNA, SREBF2, LMAN1, TRIOBP, MAGI1, NTSR2, LRP10, BTD, SOAT1, GPR137B, KCTD1, NR2F1, ATP1A2, CWF19L2, HDAC4, ACTB, SIRT3, LACTB2, CTSD, PDPN, TTLL11, GLIS2, RARRES2, ALDH7A1, ARMC8, CTSC, TMOD3, CTNS, ANK2, ISCU, CIDEB, TCF3, CKB, NFIX, LRTM2, DHDH, BCL2L13, ABHD11, ADCY8, AK3, HSPA13, ANAPC10, SDC2, BTBD1, DOCK11, SEPTIN9, CYB5R3, SLC2A10, PITRM1, FCSK, DTX1, PTPN13, AIFM1, PRODH, ECI1, RBP1, CCDC34, DYNC2LI1, ARRB1, EXTL3, GFAP, SNCAIP, TIPARP, KCNK1, CELF2, SYNPO2, ARHGAP12, ZEB2, EGLN3, VAMP8, USP2, HMGN5, CEP63, FGFR3, CCN1, HSD17B10, MAPRE2, SLC12A9, APH1A, B4GALT4, PIK3CA, ZFP91, CLCC1, PTCH1, NT5DC1, TATDN3, ARHGAP21, SLC39A12, CD320, ASPH, KYAT3, G0S2, HLF, P4HA1, MCUR1, ROM1, IDH3B, DAB1, KIF11, ARAP1, NCAPD2, SOD1, ZHX1, PEX16, MED12, BCL9L, MYH11, RNF103, HADH, HACL1, ARHGAP11A, PANK1, LPCAT3, VTI1A, MT3, PSPH, SH3BGRL, SORL1, ADGRA3, ADAM17, CAPN7, CTSF, SLC25A29, PHYHIPL, MAN2A2, CS, ST13, FIP1L1, BTBD7, RCN2, SOX5, CTDNEP1, AZIN1, PITPNC1, UTP6, RIPK1, PPM1B, TSPAN33, NEK9, MAMDC2, ITGB5, CUTC, FUNDC2, FDX1, EML3, TMED5, DNAJC19, CRTAP, PCDHGC3, RNF182, PDGFC, CYP1B1, GLUL, CIT, APH1B, HAPLN3, TACC3, LRP1, MAT2A, TM9SF2, PAQR3, QSER1, PRPS1, RPA2, SLC44A2, SLC25A5, METRNL, RHOC, MAPK12, ST3GAL2, NFATC1, MICALL2, IFRD1, SORCS2, ACADM, RDH10, SPEG, PTAR1, FADS6, NFS1, PRDX4, FKBP14, TSC22D4, GUSB, OSGIN2, VEGFB, TMEM135, SKP2, HMG20B, GLDC, IGSF1, LMBRD1, AAK1, ACER3, DCHS1, TTC12, CMTM6, CNIH4, SNX5, TNS1, ARL6IP6, TOR1AIP1, VIM, FSTL1, ADK, DDAH1, STK17B, HIVEP1, HHATL, TTC8, SLC1A2, SMPD2, SCRN2, CDC50A, ADCYAP1R1, VASN, LGR4, P3H3, TRPM3, HBP1, FBXO2, DDHD1, ALG3, MRPS14, RRAGD, ADGRB2, HEXIM1, PIAS1, HSPA5, SLC13A3, RAB5A, FCHO2, GDPD2, STK40, AASS, EPS8, PEX3, TMEM176A, DGAT1, COPZ2, PPP1R3C, TM9SF1, CACHD1, AMIGO2, TIMP3, PABPC1, ENAH, TEX9, NUF2, MID2, ATF5, COQ9, CST3, SFXN1, GJB2, BPHL, ALAS1, CAPN3, PDLIM5, SALL2, CTDSPL, ACBD5, ALCAM, PLEKHA3, ANKRD29, HMGCL, ITPKC, RAPGEF3, GPM6A, COLGALT2, MTHFD1, ETFB, TRIM9, CDC42BPG, SESN1, NRXN1, MMUT, DTNA, GNS, DHTKD1, RGS7, SLC12A4, ENDOG, PBXIP1, CHST11, VCAM1, RHOJ, NR3C2, CSRNP1, MSI2, TBCEL, FNBP1, LAMP2, DPP8, AKNA, BBS2, LAP3, PGM3, AQP11, RAB29, DECR1, GABRG1, PRNP, SLC27A1, ECE2, PXDN, SOCS3, ETFA, NGEF, VGLL4, LIN52, APOE, PTPRZ1, BACE1, SLC20A2, MERTK, MYL9, WRNIP1, CHST7, ANO6, NEBL, CNNM2, FARP2, SEPTIN11, DDIT4, SOD3, NUP93, IQCE, KIF2C, PELI2, ABCB9, PTPRG, SEPTIN8, TDRD3, SLC29A2, FZD8, HIBADH, ASB6, B3GALT1, PIPOX, GSTO2, TMEM47, SLC6A1, MANBA, DENND2A, CLMN, CD44, OTUD1, CHSY1, COL5A2, ARHGEF4, POU3F4, RAB22A, GEM, ITM2C, SSR3, OSGEP, DHCR7, ATP5F1C, MED25, CAV2, PRKCD, HSPA2, PIGG, SLC31A1, IRF3, NEDD9, POGLUT3, CACNG8, SMAD4, TTC19, SMPDL3A, TRA2A, MMACHC, ADGRL3, TTC28, SLC8B1, ADGRB1, OSGEPL1, MAFF, TAPBP, NOL4, ANXA5, F5, SLC39A1, SYDE1, CKAP5, TMEM168, PLEKHG2, MSRB2, SP5, OTX1, MFGE8, CLPX, WWTR1, ZNRF3, ZFP28, TRPS1, TIMP4, IER2, DPP7, NFIA, WNK2, TAGLN3, AQR, CCDC6, SELENBP1, PSAT1, CRY2, RIMS4, NAGA, KALRN, EMC8, MIB1, HAPLN1, USP24, ELN, FDFT1, SMOX, NIPA2, EIF4G3, SLC35B4, NFIB, NGLY1, CCND3, EDNRA, ANGPTL4, SGCB, RAB34, MASP1, ETV4, IFT57, ALDH4A1, ELP4, MAGED2, GPC5, PDK2, CNN3, VEGFA, HPS1, MYRIP, SEC14L1, FZD4, GPD1, COX11, MFSD11, ITGA7, MMD, FOXG1, RRM2, GPSM2, TOB2, NEK1, TPBG, ELOVL2, CDC25B, EIF4EBP1, ADRA1A, STAG1, VWA5A, ASB13, APCDD1, AQP4, SMPDL3B, DPY19L3, ST6GALNAC5, FNDC4, TMEM33, RRS1, PPP6R1, STK38L, GGH, HDHD2, HIPK1, MCCC1, SLC6A11, TRPT1, EFEMP2, PHYHD1, GBP2, ASF1A, ACOT2, PIGS, ING3, GLS, ARSA, SDSL, TMCO1, SYNE1, MDK, SMC5, PTN, PTPRT, CRIP2, TNFRSF1A, LGALS1, AK2, RPF1, ZDHHC18, NUDT7, PKD2, TEX2, TPST2, SERPINE2, CACNB1, TPCN1, EMP1, UNC13C, GPX7, KLHL32, HUS1, CBFB, NDUFA12, METRN, PHPT1, LRRC8A, TOM1L1, RSU1, SLCO1C1, MMP14, ABI1, HEPH, ABHD3, SNTA1, TPRKB, CPNE1, GABRA2, RNH1, CPXM1, PSD2, ZBED3, PACRG, PEX11A, P2RX7, STAT3, RAB35, REPIN1, NUDT6, FBLN2, PARP9, DOLK, UBIAD1, FBLN1, SUN2, S100A1, GABRA4, MFNG, ESRRA, WEE1, SPAG5, FUCA2, PLXNB1, TICAM1, AMIGO1, PIGV, DYNLRB2, SFXN5, HEPACAM, TNIK, GPC4, SPAG9, BCAP29, PALLD, CD302, SLC15A2, DENND1A, LUZP1, NR2E1, CDH2, WWC1, ETV5, ACOX1, ABCA1, TXNDC9, HMGN1, PLSCR1, TIPIN, TEF, CYBA, PTPN9, RABEP1, CTSB, RSPO1, SNRK, LSAMP, TBC1D12, ASH1L, HDHD5, PPTC7, THBS4, PTPRF, CDC42SE1, SUCLG2, IQGAP1, HEY1, LHFPL6, INTS8, DNMBP, SPRED2, AMPD2, LIMD1, RBL2, VANGL2, ARHGAP26, RBL1, GLUD1, TNFAIP1, NUSAP1, VAMP5, GRAMD2B, MSX1, IGFBP2, FZD7, CELSR1, HIF3A, MRPL35, RAB43, CIB1, EMX2, PKD1, TXN2, NTRK2, GRIN3A, S100A4, MXD4, HSPB6, CHCHD3, MRPL22, TUBB6, ITPKB, KCNIP1, NAPRT, ARAP2, ABCD4, ETFDH, NIP7, HEY2, SEMA6D, MFHAS1, SCP2, LGI4, LAMTOR2, CDKN1B, SRSF10, MRAS, RAB30, TNFAIP2, CBS, KLF4, HRH1, TLCD5, PYGB, DISP3, BOC, LRRC23, CCDC90B, M6PR, DOCK7, PIGO, NOTCH2, POLR3H, FARS2, IDS, TJP2, MAP2K6, ZHX3, NCOR1, ARHGAP5, HES1, PPP2R2B, CPQ, HES5, ZFAND3, FADS2, CNNM3, PDLIM4, AGPAT5, RORA, FNDC5, PSMF1, LACTB, GALM, PDE4B, TLCD1, MRPS35, ITGB8, GLB1L, SERPINH1, PIAS3, IFNGR1, PACSIN3, HS2ST1, KYAT1, PURB, ZBTB41, SPRY4, NMB, NPEPPS, LASP1, ADD3, LOXL1, ANTXR1, RSPO3, CRY1, EPHB3, ZBTB7C, TRIP6, B4GALT7, SLC7A11, TMEM129, LYSMD2, SDHC, WDR26, POMT1, PRELID3A, STT3B, TAX1BP1, SKAP2, CXCL14, FKBP10, AGL, ABHD14B, FARP1, HEYL, CHST2, IGFBP5, CHPT1, IL33, CERS1, CHD1L, COL4A5, CCDC8, AGA, UBXN2A, SEPTIN10, PYCR3, RO60, SEMA4B, ALDH1L1, LYPLA1, TOM1, RSAD2, ID4, GOLPH3, TRMT2A, PHLPP1, SGPL1, DGCR6, LRCH3, FBXO30, TMEM144, TPMT, CRTC3, CD63, SLC25A33, PDGFRB, METTL5, EMID1, ID3, SLC25A23, SLC2A8, PLCB3, VAMP4, SAP30, IFNAR1, AMFR, SMPD1, MTREX, ADRA2A, FRMPD1, CBR4, CPEB3, NUDT19, CMTM3, PLCG1, SUMF2, TMC7, BMAL1, RABGEF1, NTRK3, LMCD1, MANEA, MYC, ANXA6, TTC14, EFEMP1, PMPCB, SPRED1, TULP3, TPP1, GLI3, ZNF106, NPL, NUMB, EHD2, KLF15, YAP1, SLU7, AMPD3, EXOSC3, TMTC3, XPR1, SDC4, PLOD2, PALS2, PCCB, NHSL1, TMEM43, AS3MT, PER1, PNPLA2, EGFR, GRM3, TNPO1, MLC1, ATP1B2, MIER1, SMARCD2, FZD1, EPAS1, CTH, APLN, KANK2, PLPP3, KCTD15, SLC14A1, CTBS, GBE1, MCM4, PIGM, UBE2L3, SCRG1, HECTD2, PRKAG1, SON, MAOB, SPRY2, KLHL24, COMT, TSC22D3, CEP192, RUNDC1, PEA15, ZIC2, MSMO1, CLIP4, OCRL, RB1, BAG3, CLU, TXNDC5, SKI, FXN, PLXNB2, ANXA2, HSPB8, CHD1, TMEM44, NUMA1, ALDH2, DNAI4, CAMK2G, ACSL3, KCNJ16, PFKFB3, PNPLA8, ASTN1, ZFYVE21, LONRF3, SLC39A11, LTBP1, SLC1A4, ITGA6, NDE1, DHRS4, ITGB1BP1, CTDSP2, ATG7, TK1, PRC1, ANKRD40, XPOT, GM2A, MRPL28, SPR, TOR2A, GPC6, PAX6, EFHD2, MCC, ITM2B, LRIG1, MPST, LNPEP, NEO1, POU3F3
Column: 12031_2015_641_MOESM8_ESM.xls-Sheet1-Unnamed_8

Genes (222): LAMC3, STS, ASTN2, PDZD4, ATP6AP1, SLC9A9, GRIN2A, SHROOM2, CACNA1C, RYR2, MKKS, GFAP, DCX, ALDH5A1, PTEN, OSBPL6, UBE3A, SCN1A, DLX2, DCUN1D1, CASK, NLGN3, HCFC1, OCRL, KDM5C, FMR1, ST8SIA2, GLO1, MAOA, APCDD1, MFSD6, TLK1, GPR139, DLGAP2, SDC2, AVPR1A, DDX3X, SYNGAP1, PLXNA4, CTSD, PLXNA3, BCL2, VASH1, NLGN1, FRMPD4, ASS1, DOCK4, CNTNAP2, SCN2A, SPP1, NOTCH2, PSD3, AFF2, NRCAM, USP9X, KDM4C, CNKSR2, MARK1, SERPINH1, ARHGEF6, GABRB1, SLTM, XPC, TAF1C, PTPRN2, PCDH19, ATP2B2, PUM2, NIPBL, CREBBP, DPP10, DHRS3, NSD1, GRIA2, PTCHD1, PAFAH1B1, TCN2, EPHB6, RAI1, BRAF, MEF2C, SMO, KRAS, PRKN, DLX5, CDK14, GABRB3, HIRIP3, MBD5, APC, JARID2, MED12, HLA-A, GRIN2B, ATRX, EXOC4, DMPK, NFIX, SSBP1, SEZ6L2, DAB1, DLG4, TMEM98, RIT1, APOE, CHD7, NRXN2, ID3, MBD1, SATB2, TFPI, NBEA, TBR1, TAC1, SLC9A6, NDN, LRRC1, GNPTAB, GABRA4, TLK2, DLX1, LEMD3, LRFN5, FGD1, TLE2, SLC1A1, SDF2L1, TMEM47, ATP1A2, IGF2, WNK3, PER1, FBXO33, COMT, ACSL4, RIMS3, RAB39B, ARNT2, ABAT, ALDH7A1, RAPGEF4, TSC1, NCAM1, L1CAM, MACROD2, RBFOX1, HS3ST5, GLRB, NF1, ARX, GPD2, CDH22, GAD2, SHANK3, PQBP1, YWHAB, JMJD1C, RB1CC1, MID1, CLCN4, MCF2, TSPAN7, PTPRD, CTTNBP2, SHANK2, EPHA5, DOC2A, GRIA3, CNTN4, MCM7, ATP6AP2, GTF2I, DLX6, NPY1R, ANKRD11, LZTS2, NRXN1, CADPS2, CEP290, MAPK1, RPL10, COP1, CHN1, CACNA1I, PTPN11, GAD1, MYO16, TSPAN12, IFITM3, SNAP25, MDGA2, ST7, AGAP1, PRODH, PRRT2, MAP2, SUCLG2, CDKL5, BAIAP2, KIAA1586, RFX4, STK33, PPP1R3F, GSTP1, GRIP1, CDH9, CNTN3, IQSEC2, DCC, DGCR6, SNRPN, MAOB, PCDH11X, CHRNB2, TIMP1, SHANK1, TAOK2, MTHFR, CD44, MIF, MBD3, TSC2
Column: 12031_2015_641_MOESM5_ESM.xls-Sheet1-Green_Module
Caption: “red” module did not show any coordinated pattern of expression over developmental time (Fig. **S1**)  Modules of ASD candidate genes. A table listing member genes of the green, blue, and red modules. (XLS 60 kb)

Paper: PMC4644211 (part 3 of 11)
